Gene lists read by software from the paper's tables and supplementary files (Rummagene). Names were converted to human gene symbols, whatever the organism studied; row order is not kept.

Genes (47): AFF2, SLC6A11, SPATC1L, TMEM132C, C16orf54, FRG2, RGS18, ZFP3, HEPH, CDO1, FGF7, CDHR1, ARMCX6, PDE10A, TMEM179, ZNF99, SELENBP1, ZC3HAV1L, MAGEA12, IFNLR1, CSAG1, VAMP5, SYT4, NHLRC1, PAGE5, ZDHHC15, BRINP3, ZNF439, STEAP4, EPHX2, CYB5A, ONECUT3, MGAM, TMPRSS15, PCK1, RBP1, LRRTM4, KIT, CDX1, FMO3, NAA11, RSPO4, TESPA1, MPZL2, MAGEC2, SERPINB3, ARHGEF35
Column: mmc2.xlsx-S3_log2FC_6-Unnamed_0

Genes (39): NDNF, SULF1, PTPRD, CSRNP3, KCNQ5, RPS6KA6, DSG2, ACKR1, MTARC2, KRT14, MGST1, LCE2A, NHLH2, GUCY1A1, PCSK9, GPR88, CPN2, TMEM233, LRATD1, MMP7, SGCD, SATB1, SLC6A11, EPHA3, CXCR4, AGTR1, RIMS4, TNFRSF10D, GPC6, KRT9, ABCC9, PTCHD1, ANKK1, DSCAM, GRIK2, SERPINB7, MAP9, DLX6, LAMP3
Column: mmc2.xlsx-S3_log2FC_6-Unnamed_13

Genes (67): RYR2, AGTR1, CAND2, TAFA2, MMP3, NSG1, ZNF610, SLC6A11, LRRN1, ENPP2, FYB2, CDO1, C11orf96, GRAMD1B, ROR2, UNC5C, HEPH, MMP12, LRP1B, TMEM233, SLC52A3, PDE3A, NKG7, CCDC152, HS6ST2, APOE, ADAMTSL1, CRISPLD1, PLPP3, LRIG1, CDHR1, C11orf87, GCSAML, EPHA3, CELF2, SGIP1, ABCC9, FERMT1, RELN, ST8SIA4, NLGN1, MGAM, FGF7, IL1RAPL2, LOX, RIMS1, TNS1, ZNF257, PTPRD, NTNG1, TMEM151A, DLX5, ZNF676, MAGEA12, TMEM132B, ITK, RENBP, HS3ST1, ZNF727, RASSF9, PTGES, ZNF208, LRATD1, LSAMP, SULF1, CA9, IL11
Column: mmc2.xlsx-S4_Higher_in_STAG2-mutant-Unnamed_0

Genes (103): SYT17, ITGA11, NANOS1, HTR1D, SVEP1, SYT1, PTCHD1, IL6, ADAMTS18, IL21R, PDZRN3, ZNF365, LRRC17, FHOD3, FAM43A, EML5, KRT80, PCSK2, GFRA1, STAG2, P3H2, PLXNA2, SORCS2, STEAP1B, IL34, NKD2, PLEKHA6, RASGRP3, GPRC5B, PSG4, TSPAN18, PTPRF, TMEM255B, IL32, KRT86, NUAK2, MGP, CD82, ADGRA2, GALNT18, CD24, ITGB3, EDN1, EGR2, BMP7, CHRNA1, DAPK1, ABTB3, SLC1A1, PPM1H, PKNOX2, FRMD3, CITED4, ARHGAP29, ADAMTS15, COL13A1, TOX2, AFF3, SGCG, ELFN2, LTBP2, ZBTB7C, TMEM158, RGS20, PMEPA1, SH3RF3, NXPH3, ACTN2, C3orf80, CORO2B, PAG1, ARHGAP20, KRT81, GOLGA7B, EFEMP1, CYTL1, PDGFC, TMEM271, SHISAL1, KCNJ2, NOTUM, GAS7, LHFPL6, ZNF469, PHOSPHO1, EEPD1, CLDN1, ADCY1, CCND1, IGFBP7, NHSL3, ADAMTS17, GASK1B, ALDH1A3, EPHB6, PRDM16, HHIP, CEMIP, ANK3, ADRA1B, KRT7, GNAO1, BICC1
Column: mmc2.xlsx-S5_Lower_in_STAG2-mutant-Unnamed_0

Genes (16): FGF7, ENPP2, MMP3, MGP, PKNOX2, CA9, HEPH, MAGEC2, KIT, MAGEA12, EFEMP1, ONECUT3, MMP7, AFF3, COL13A1, ABTB3
Column: mmc2.xlsx-S6_qRT-PCR_validation-Gene_Symbol

Genes (56): ARL4C, FRMD3, AMOTL2, FJX1, AMIGO2, CCND2, PDGFRB, ALDH1A3, PINK1, PCDHGA11, SH3RF3, SPOCK1, PLEKHA6, PXDC1, MDGA1, INSYN2B, INHBB, COL1A1, MPV17L, IGF2, STC2, COL5A1, EPHB3, SORCS2, PKNOX2, NTF3, SYT8, PCDHGA10, PTGER3, MB, PCED1B, PLK2, PLXNA2, FOXF2, HMGA2, NOG, TNNI2, MEGF10, WNT7B, FAM107B, KCNG1, THBS1, PMEPA1, DRD1, SGCA, DKK1, LIMS1, FAM43A, DDAH1, TMEM92, CEMIP, KCNH1, MYH9, FOXC2, EDN1, CCND1
Column: mmc2.xlsx-S8_H4_loop_associated_DEGs-Gene_symbol

Genes (14): TRIM15, ATAD1, NCAM2, NTN3, IGFBP3, PCDHGA1, ADAMTS1, HS3ST1, CCDC85A, NOX5, DLX5, PCDHGA2, PCDHGA3, RPE65
Column: mmc2.xlsx-S8_H4_loop_associated_DEGs-Gene_symbol_1

Genes (37): CSF2, EDN1, FOSB, PAX9, FMNL1, ITGA4, MITF, CCR1, COL14A1, FOXF1, BAMBI, RNF152, SALL1, NPY, PCDHA4, ELMO1, CCL8, ARHGAP29, PTPRE, SIPA1L1, IRF1, TNS3, ARHGEF28, ARHGAP26, LHX8, ADRA1B, FBXO32, DHRS3, CXCL8, MAP2, SH3RF3, GUCY1A2, IL6, SLC45A1, CTSO, ZFP36L1, SVIL
Column: mmc2.xlsx-S9_42MGBA_loop_associated_DEGs-Gene_symbol

Genes (28): PDGFRA, BMPR1B, ENPP2, PRKG1, SLC1A2, FLG, KIAA1549L, LRRN4CL, PLPP3, CD59, HLX, APIP, LIN7C, KCNJ1, KCTD9, KCNQ5, TENM2, MAP3K7CL, GJA1, FYB2, JAG1, DOCK5, DSEL, BDNF, GDNF, GRM4, FOXP1, WNT7B
Column: mmc2.xlsx-S9_42MGBA_loop_associated_DEGs-Gene_symbol_1

Paper: PMC11157269
